Paper: PMC3116726
Gene lists read by software from the paper's tables and supplementary files (Rummagene). Names were converted to human gene symbols, whatever the organism studied; row order is not kept.

Column: mv-v17-1514.nxml--Locus
Caption: a total 84 nucleotide variation in patients (Table 3) and 29 variations in controls (**Table 4**)  Complex 1 variations observed in controlsND1ND2ND3ND4ND5
Genes (5): MT-ND1, MT-ND2, MT-ND3, MT-ND4, MT-ND5
